Source: Rummagene, which extracts columns of genes from supplementary tables. Genes are given as human symbols even where the study used another organism, and not in the table's order.

Genes (7): ANGPTL5 GRIN2C DAD1 FJX1 FGF19 ATP4B PSMD8
Column: NIHMS1607577-supplement-2.xlsx-Supplementary_Table_5e_TCGA_Amp-Unnamed_10
Caption: Kampala. Of these, 118 comprised our discovery cohort and 89 comprised our extension cohort (**Supplementary Tables 1**)

Genes (6): MMP14 EHF ANO1 CLN5 MRPL58 RYR1
Column: NIHMS1607577-supplement-2.xlsx-Supplementary_Table_5e_TCGA_Amp-Unnamed_12
Caption: Kampala. Of these, 118 comprised our discovery cohort and 89 comprised our extension cohort (**Supplementary Tables 1**)

Genes (8): ACTL6A ITGB4 DPF1 MYH6 ADAR COL4A1 COMMD9 ADRB3
Column: NIHMS1607577-supplement-2.xlsx-Supplementary_Table_5e_TCGA_Amp-Unnamed_13
Caption: Kampala. Of these, 118 comprised our discovery cohort and 89 comprised our extension cohort (**Supplementary Tables 1**)

Genes (8): APIP KCNK6 LLGL2 ARNT AHSG MYH7 COL4A2 ANK1
Column: NIHMS1607577-supplement-2.xlsx-Supplementary_Table_5e_TCGA_Amp-Unnamed_14
Caption: Kampala. Of these, 118 comprised our discovery cohort and 89 comprised our extension cohort (**Supplementary Tables 1**)

Genes (9): DCT BCL9 PAK4 SUMO2 ASPH ACAN TRIM44 PNP APOD
Column: NIHMS1607577-supplement-2.xlsx-Supplementary_Table_5e_TCGA_Amp-Unnamed_15
Caption: Kampala. Of these, 118 comprised our discovery cohort and 89 comprised our extension cohort (**Supplementary Tables 1**)

Genes (9): ALDH1A3 GPR183 SRP68 SPINT2 CHRNB2 PRR5L ATP6V1C1 BCHE OXA1L
Column: NIHMS1607577-supplement-2.xlsx-Supplementary_Table_5e_TCGA_Amp-Unnamed_16
Caption: Kampala. Of these, 118 comprised our discovery cohort and 89 comprised our extension cohort (**Supplementary Tables 1**)

Genes (9): EDNRB OSGIN2 IFTAP MAP4K1 PSMB5 ANPEP GALR2 BCL6 CKS1B
Column: NIHMS1607577-supplement-2.xlsx-Supplementary_Table_5e_TCGA_Amp-Unnamed_17
Caption: Kampala. Of these, 118 comprised our discovery cohort and 89 comprised our extension cohort (**Supplementary Tables 1**)

Genes (9): BCL2A1 RNASE1 LDLRAD3 SIRT2 CLK2 SLC16A5 CA1 BDH1 EFNB2
Column: NIHMS1607577-supplement-2.xlsx-Supplementary_Table_5e_TCGA_Amp-Unnamed_18
Caption: Kampala. Of these, 118 comprised our discovery cohort and 89 comprised our extension cohort (**Supplementary Tables 1**)

Genes (8): RNASE2 AP2M1 SIPA1L3 BLM ERCC5 CTSK CA2 NHERF1
Column: NIHMS1607577-supplement-2.xlsx-Supplementary_Table_5e_TCGA_Amp-Unnamed_19
Caption: Kampala. Of these, 118 comprised our discovery cohort and 89 comprised our extension cohort (**Supplementary Tables 1**)

Genes (8): F7 RNASE3 BNC1 CLCN2 CTSS CA3 EIF3K RECQL5
Column: NIHMS1607577-supplement-2.xlsx-Supplementary_Table_5e_TCGA_Amp-Unnamed_20
Caption: Kampala. Of these, 118 comprised our discovery cohort and 89 comprised our extension cohort (**Supplementary Tables 1**)

Genes (8): ECM1 CPN2 RNASE4 CA8 TMEM94 SARS2 F10 CHD2
Column: NIHMS1607577-supplement-2.xlsx-Supplementary_Table_5e_TCGA_Amp-Unnamed_21
Caption: Kampala. Of these, 118 comprised our discovery cohort and 89 comprised our extension cohort (**Supplementary Tables 1**)

Genes (8): CHRNA3 FGF14 CRYGS CATSPERG CALB1 RNASE6 EFNA1 ATP5PD
Column: NIHMS1607577-supplement-2.xlsx-Supplementary_Table_5e_TCGA_Amp-Unnamed_22
Caption: Kampala. Of these, 118 comprised our discovery cohort and 89 comprised our extension cohort (**Supplementary Tables 1**)

Genes (8): CHRNA5 SALL2 GPC5 C19orf33 DGKG EFNA3 GGA3 RUNX1T1
Column: NIHMS1607577-supplement-2.xlsx-Supplementary_Table_5e_TCGA_Amp-Unnamed_23
Caption: Kampala. Of these, 118 comprised our discovery cohort and 89 comprised our extension cohort (**Supplementary Tables 1**)

Genes (8): TEP1 DLG1 EFNA4 WDR87 CDH17 CHRNB4 EXOC7 GAS6
Column: NIHMS1607577-supplement-2.xlsx-Supplementary_Table_5e_TCGA_Amp-Unnamed_24
Caption: Kampala. Of these, 118 comprised our discovery cohort and 89 comprised our extension cohort (**Supplementary Tables 1**)

Genes (8): KCTD2 GPR18 DVL3 PABPN1 YIF1B ENSA CEBPD CLK3
Column: NIHMS1607577-supplement-2.xlsx-Supplementary_Table_5e_TCGA_Amp-Unnamed_25
Caption: Kampala. Of these, 118 comprised our discovery cohort and 89 comprised our extension cohort (**Supplementary Tables 1**)

Genes (8): AP1G2 CRABP1 ECT2 ING1 CHRNB3 PPP1R14A WBP2 FCGR1A
Column: NIHMS1607577-supplement-2.xlsx-Supplementary_Table_5e_TCGA_Amp-Unnamed_26
Caption: Kampala. Of these, 118 comprised our discovery cohort and 89 comprised our extension cohort (**Supplementary Tables 1**)

Genes (7): FBXO17 IPO5 CSK COX6C NAT9 SLC7A7 EHHADH
Column: NIHMS1607577-supplement-2.xlsx-Supplementary_Table_5e_TCGA_Amp-Unnamed_27
Caption: Kampala. Of these, 118 comprised our discovery cohort and 89 comprised our extension cohort (**Supplementary Tables 1**)

Genes (8): FDPS EIF4A2 SAP30BP LAMP1 TOX4 CRH CSPG4 RASGRP4
Column: NIHMS1607577-supplement-2.xlsx-Supplementary_Table_5e_TCGA_Amp-Unnamed_28
Caption: Kampala. Of these, 118 comprised our discovery cohort and 89 comprised our extension cohort (**Supplementary Tables 1**)

Genes (8): PARP2 RINL CTSH LIG4 CYP7A1 EIF4G1 NT5C FLG
Column: NIHMS1607577-supplement-2.xlsx-Supplementary_Table_5e_TCGA_Amp-Unnamed_29
Caption: Kampala. Of these, 118 comprised our discovery cohort and 89 comprised our extension cohort (**Supplementary Tables 1**)

Genes (7): CDR2L DHRS2 CYP1A1 FBXO27 FMO5 PCCA EPHB3
Column: NIHMS1607577-supplement-2.xlsx-Supplementary_Table_5e_TCGA_Amp-Unnamed_30
Caption: Kampala. Of these, 118 comprised our discovery cohort and 89 comprised our extension cohort (**Supplementary Tables 1**)

Genes (8): MRPS7 DECR1 GBA1 POU4F1 EFS TSLIG3C CYP1A2 ETV5
Column: NIHMS1607577-supplement-2.xlsx-Supplementary_Table_5e_TCGA_Amp-Unnamed_31
Caption: Kampala. Of these, 118 comprised our discovery cohort and 89 comprised our extension cohort (**Supplementary Tables 1**)

Genes (7): DPYS CAPN12 PRMT5 MECOM DNAJC3 CYP11A1 JPT1
Column: NIHMS1607577-supplement-2.xlsx-Supplementary_Table_5e_TCGA_Amp-Unnamed_32
Caption: Kampala. Of these, 118 comprised our discovery cohort and 89 comprised our extension cohort (**Supplementary Tables 1**)

Genes (8): SLC38A12 FGF12 GGN GJA5 EDDM3A E2F5 RAP2A ETFA
Column: NIHMS1607577-supplement-2.xlsx-Supplementary_Table_5e_TCGA_Amp-Unnamed_33
Caption: Kampala. Of these, 118 comprised our discovery cohort and 89 comprised our extension cohort (**Supplementary Tables 1**)

Genes (8): SUPT16H MIF4GD GJA8 ACP7 GRK1 EIF4EBP1 FAH GHSR
Column: NIHMS1607577-supplement-2.xlsx-Supplementary_Table_5e_TCGA_Amp-Unnamed_34
Caption: Kampala. Of these, 118 comprised our discovery cohort and 89 comprised our extension cohort (**Supplementary Tables 1**)

Genes (8): SPRED3 EYA1 SLC10A2 FES GP5 CASKIN2 ACIN1 IL6R
Column: NIHMS1607577-supplement-2.xlsx-Supplementary_Table_5e_TCGA_Amp-Unnamed_35
Caption: Kampala. Of these, 118 comprised our discovery cohort and 89 comprised our extension cohort (**Supplementary Tables 1**)

Genes (7): FABP4 SLC7A8 SLC25A19 HRG IDH2 SLC15A1 ILF2
Column: NIHMS1607577-supplement-2.xlsx-Supplementary_Table_5e_TCGA_Amp-Unnamed_36
Caption: Kampala. Of these, 118 comprised our discovery cohort and 89 comprised our extension cohort (**Supplementary Tables 1**)

Genes (7): IDH3A IVL FABP5 NGDN SOX1 MRPL38 HES1
Column: NIHMS1607577-supplement-2.xlsx-Supplementary_Table_5e_TCGA_Amp-Unnamed_37
Caption: Kampala. Of these, 118 comprised our discovery cohort and 89 comprised our extension cohort (**Supplementary Tables 1**)

Genes (8): LRP10 TFDP1 FGFR1 IGF1R LGALS7B ARMC7 KCNN3 IL1RAP
Column: NIHMS1607577-supplement-2.xlsx-Supplementary_Table_5e_TCGA_Amp-Unnamed_38
Caption: Kampala. Of these, 118 comprised our discovery cohort and 89 comprised our extension cohort (**Supplementary Tables 1**)

Genes (6): FNTA NUP85 TPP2 IL16 OR10G3 KNG1
Column: NIHMS1607577-supplement-2.xlsx-Supplementary_Table_5e_TCGA_Amp-Unnamed_39
Caption: Kampala. Of these, 118 comprised our discovery cohort and 89 comprised our extension cohort (**Supplementary Tables 1**)

Genes (7): LPP IREB2 ZIC2 OR10G2 MCL1 MYO15B ADAM2
Column: NIHMS1607577-supplement-2.xlsx-Supplementary_Table_5e_TCGA_Amp-Unnamed_40
Caption: Kampala. Of these, 118 comprised our discovery cohort and 89 comprised our extension cohort (**Supplementary Tables 1**)

Genes (7): ISG20 MELTF GEM SMCP FBF1 STK24 OR4E2
Column: NIHMS1607577-supplement-2.xlsx-Supplementary_Table_5e_TCGA_Amp-Unnamed_41
Caption: Kampala. Of these, 118 comprised our discovery cohort and 89 comprised our extension cohort (**Supplementary Tables 1**)

Genes (7): NPBWR1 MUC4 UNK SLC39A2 CUL4A ISLR MTX1
Column: NIHMS1607577-supplement-2.xlsx-Supplementary_Table_5e_TCGA_Amp-Unnamed_42
Caption: Kampala. Of these, 118 comprised our discovery cohort and 89 comprised our extension cohort (**Supplementary Tables 1**)

Genes (7): MUC1 LOXL1 HNF4G TRIM47 NDUFB5 IRS2 ZNF219
Column: NIHMS1607577-supplement-2.xlsx-Supplementary_Table_5e_TCGA_Amp-Unnamed_43
Caption: Kampala. Of these, 118 comprised our discovery cohort and 89 comprised our extension cohort (**Supplementary Tables 1**)

Genes (7): NOTCH2 SLC22A17 IKBKB OTOP2 SCEL OPA1 MAN2A2
Column: NIHMS1607577-supplement-2.xlsx-Supplementary_Table_5e_TCGA_Amp-Unnamed_44
Caption: Kampala. Of these, 118 comprised our discovery cohort and 89 comprised our extension cohort (**Supplementary Tables 1**)

Genes (7): NPR1 MAN2C1 CLDN11 USH1G PROZ IL7 HAUS4
Column: NIHMS1607577-supplement-2.xlsx-Supplementary_Table_5e_TCGA_Amp-Unnamed_45
Caption: Kampala. Of these, 118 comprised our discovery cohort and 89 comprised our extension cohort (**Supplementary Tables 1**)

Genes (7): ARHGEF7 C14orf119 MEF2A IMPA1 PDZK1 TRIM65 PAK2
Column: NIHMS1607577-supplement-2.xlsx-Supplementary_Table_5e_TCGA_Amp-Unnamed_46
Caption: Kampala. Of these, 118 comprised our discovery cohort and 89 comprised our extension cohort (**Supplementary Tables 1**)

Genes (7): UNC13D CDC16 MFGE8 PI4KB RBM23 IDO1 PCYT1A
Column: NIHMS1607577-supplement-2.xlsx-Supplementary_Table_5e_TCGA_Amp-Unnamed_47
Caption: Kampala. Of these, 118 comprised our discovery cohort and 89 comprised our extension cohort (**Supplementary Tables 1**)

Genes (7): MPI OSGEP PKLR SERPINI1 CLDN10 KCNS2 FADS6
Column: NIHMS1607577-supplement-2.xlsx-Supplementary_Table_5e_TCGA_Amp-Unnamed_48
Caption: Kampala. Of these, 118 comprised our discovery cohort and 89 comprised our extension cohort (**Supplementary Tables 1**)

Genes (7): ITGBL1 LYN PRKAB2 SERPINI2 ARHGEF40 HID1 NMB
Column: NIHMS1607577-supplement-2.xlsx-Supplementary_Table_5e_TCGA_Amp-Unnamed_49
Caption: Kampala. Of these, 118 comprised our discovery cohort and 89 comprised our extension cohort (**Supplementary Tables 1**)

Genes (7): TM9SF2 TSEN54 MATN2 NTRK3 METTL3 PSMB4 PIK3CA
Column: NIHMS1607577-supplement-2.xlsx-Supplementary_Table_5e_TCGA_Amp-Unnamed_50
Caption: Kampala. Of these, 118 comprised our discovery cohort and 89 comprised our extension cohort (**Supplementary Tables 1**)

Genes (7): RPGRIP1 RAB37 PSMD4 PLD1 GPC6 FURIN MCM4
Column: NIHMS1607577-supplement-2.xlsx-Supplementary_Table_5e_TCGA_Amp-Unnamed_51
Caption: Kampala. Of these, 118 comprised our discovery cohort and 89 comprised our extension cohort (**Supplementary Tables 1**)

Genes (7): OTOP3 MMP16 MBNL2 PCSK6 POLR2H RAB13 NDRG2
Column: NIHMS1607577-supplement-2.xlsx-Supplementary_Table_5e_TCGA_Amp-Unnamed_52
Caption: Kampala. Of these, 118 comprised our discovery cohort and 89 comprised our extension cohort (**Supplementary Tables 1**)

Genes (7): FARP1 PDE8A HOMEZ PPP1R2 MOS RFX5 ZACN
Column: NIHMS1607577-supplement-2.xlsx-Supplementary_Table_5e_TCGA_Amp-Unnamed_53
Caption: Kampala. Of these, 118 comprised our discovery cohort and 89 comprised our extension cohort (**Supplementary Tables 1**)

Genes (7): CHD8 RORC MYBL1 PLIN1 SPRY2 SMIM5 PRKCI
Column: NIHMS1607577-supplement-2.xlsx-Supplementary_Table_5e_TCGA_Amp-Unnamed_54
Caption: Kampala. Of these, 118 comprised our discovery cohort and 89 comprised our extension cohort (**Supplementary Tables 1**)

Genes (7): RPS27 NBN ABCC4 PML ERLN CCNB1IP1 MASP1
Column: NIHMS1607577-supplement-2.xlsx-Supplementary_Table_5e_TCGA_Amp-Unnamed_55
Caption: Kampala. Of these, 118 comprised our discovery cohort and 89 comprised our extension cohort (**Supplementary Tables 1**)

Genes (7): TEN1 C14orf93 TUBGCP3 POLG ODF1 PSMD2 S100A1
Column: NIHMS1607577-supplement-2.xlsx-Supplementary_Table_5e_TCGA_Amp-Unnamed_56
Caption: Kampala. Of these, 118 comprised our discovery cohort and 89 comprised our extension cohort (**Supplementary Tables 1**)

Genes (6): RFC4 S100A2 PSMA4 OPRK1 TNFSF13B ABHD4
Column: NIHMS1607577-supplement-2.xlsx-Supplementary_Table_5e_TCGA_Amp-Unnamed_57
Caption: Kampala. Of these, 118 comprised our discovery cohort and 89 comprised our extension cohort (**Supplementary Tables 1**)

Genes (5): S100A3 SOX21 EDDM3B PTPN9 PDE7A
Column: NIHMS1607577-supplement-2.xlsx-Supplementary_Table_5e_TCGA_Amp-Unnamed_58
Caption: Kampala. Of these, 118 comprised our discovery cohort and 89 comprised our extension cohort (**Supplementary Tables 1**)

Genes (6): PENK RASGRF1 RPL35A CDH24 S100A4 RASA3
Column: NIHMS1607577-supplement-2.xlsx-Supplementary_Table_5e_TCGA_Amp-Unnamed_59
Caption: Kampala. Of these, 118 comprised our discovery cohort and 89 comprised our extension cohort (**Supplementary Tables 1**)

Genes (6): TRA2B DZIP1 S100A5 RCN2 METTL17 PLAG1
Column: NIHMS1607577-supplement-2.xlsx-Supplementary_Table_5e_TCGA_Amp-Unnamed_60
Caption: Kampala. Of these, 118 comprised our discovery cohort and 89 comprised our extension cohort (**Supplementary Tables 1**)

Genes (6): PLAT RLBP1 MYO16 S100A6 IL25 ST6GAL1
Column: NIHMS1607577-supplement-2.xlsx-Supplementary_Table_5e_TCGA_Amp-Unnamed_61
Caption: Kampala. Of these, 118 comprised our discovery cohort and 89 comprised our extension cohort (**Supplementary Tables 1**)

Genes (6): THTPA SKIL RPS17 PMP2 MYCBP2 S100A7
Column: NIHMS1607577-supplement-2.xlsx-Supplementary_Table_5e_TCGA_Amp-Unnamed_62
Caption: Kampala. Of these, 118 comprised our discovery cohort and 89 comprised our extension cohort (**Supplementary Tables 1**)

Genes (6): SH3GL3 S100A8 ATP11A SLC2A2 POLB OR4K5
Column: NIHMS1607577-supplement-2.xlsx-Supplementary_Table_5e_TCGA_Amp-Unnamed_63
Caption: Kampala. Of these, 118 comprised our discovery cohort and 89 comprised our extension cohort (**Supplementary Tables 1**)

Genes (6): OR11H2 SNRPA1 SOX2 POLR2K S100A9 MCF2L
Column: NIHMS1607577-supplement-2.xlsx-Supplementary_Table_5e_TCGA_Amp-Unnamed_64
Caption: Kampala. Of these, 118 comprised our discovery cohort and 89 comprised our extension cohort (**Supplementary Tables 1**)

Genes (6): PKIA OR4K1 DOCK9 S100A10 SST NR2F2
Column: NIHMS1607577-supplement-2.xlsx-Supplementary_Table_5e_TCGA_Amp-Unnamed_65
Caption: Kampala. Of these, 118 comprised our discovery cohort and 89 comprised our extension cohort (**Supplementary Tables 1**)

Genes (6): JPH4 PEX2 AP3B2 SLITRK5 TFRC S100A12
Column: NIHMS1607577-supplement-2.xlsx-Supplementary_Table_5e_TCGA_Amp-Unnamed_67
Caption: Kampala. Of these, 118 comprised our discovery cohort and 89 comprised our extension cohort (**Supplementary Tables 1**)

Genes (6): S100A13 ST8SIA2 FBXL3 RNASE7 RAB2A THPO
Column: NIHMS1607577-supplement-2.xlsx-Supplementary_Table_5e_TCGA_Amp-Unnamed_68
Caption: Kampala. Of these, 118 comprised our discovery cohort and 89 comprised our extension cohort (**Supplementary Tables 1**)

Genes (6): OXGR1 SEMA7A RP1 SEC62 RAB2B SHC1
Column: NIHMS1607577-supplement-2.xlsx-Supplementary_Table_5e_TCGA_Amp-Unnamed_69
Caption: Kampala. Of these, 118 comprised our discovery cohort and 89 comprised our extension cohort (**Supplementary Tables 1**)

Genes (6): RPL7 AJUBA SPRR1A FXR1 PEX11A NDFIP2
Column: NIHMS1607577-supplement-2.xlsx-Supplementary_Table_5e_TCGA_Amp-Unnamed_70
Caption: Kampala. Of these, 118 comprised our discovery cohort and 89 comprised our extension cohort (**Supplementary Tables 1**)

Genes (6): RPL30 IQGAP1 ZFHX2 TP63 BIVM SPRR1B
Column: NIHMS1607577-supplement-2.xlsx-Supplementary_Table_5e_TCGA_Amp-Unnamed_71
Caption: Kampala. Of these, 118 comprised our discovery cohort and 89 comprised our extension cohort (**Supplementary Tables 1**)

Genes (5): CHRD RPS20 PSTPIP1 SLC9D1 SPRR2A
Column: NIHMS1607577-supplement-2.xlsx-Supplementary_Table_5e_TCGA_Amp-Unnamed_72
Caption: Kampala. Of these, 118 comprised our discovery cohort and 89 comprised our extension cohort (**Supplementary Tables 1**)

Genes (6): ARGLU1 SPRR2B TNFSF10 PPP1R3E PRC1 SDC2
Column: NIHMS1607577-supplement-2.xlsx-Supplementary_Table_5e_TCGA_Amp-Unnamed_73
Caption: Kampala. Of these, 118 comprised our discovery cohort and 89 comprised our extension cohort (**Supplementary Tables 1**)

Genes (5): SLC28A1 SDCBP DCUN1D2 EIF2B5 PIP4P1
Column: NIHMS1607577-supplement-2.xlsx-Supplementary_Table_5e_TCGA_Amp-Unnamed_74
Caption: Kampala. Of these, 118 comprised our discovery cohort and 89 comprised our extension cohort (**Supplementary Tables 1**)

Genes (6): COX5A USP13 ANKRD10 SPRR2D SFRP1 TTC5
Column: NIHMS1607577-supplement-2.xlsx-Supplementary_Table_5e_TCGA_Amp-Unnamed_75
Caption: Kampala. Of these, 118 comprised our discovery cohort and 89 comprised our extension cohort (**Supplementary Tables 1**)

Genes (6): SPRR2E STOML1 SLC20A2 CMTM5 CLDN1 RAB20
Column: NIHMS1607577-supplement-2.xlsx-Supplementary_Table_5e_TCGA_Amp-Unnamed_76
Caption: Kampala. Of these, 118 comprised our discovery cohort and 89 comprised our extension cohort (**Supplementary Tables 1**)

Genes (6): SNAI2 MAP3K13 NAXD HOMER2 SPRR2F RNASE11
Column: NIHMS1607577-supplement-2.xlsx-Supplementary_Table_5e_TCGA_Amp-Unnamed_77
Caption: Kampala. Of these, 118 comprised our discovery cohort and 89 comprised our extension cohort (**Supplementary Tables 1**)

Genes (6): SPAG1 TPPP2 ZNF592 UGGT2 SPRR2G ADIPOQ
Column: NIHMS1607577-supplement-2.xlsx-Supplementary_Table_5e_TCGA_Amp-Unnamed_78
Caption: Kampala. Of these, 118 comprised our discovery cohort and 89 comprised our extension cohort (**Supplementary Tables 1**)

Genes (6): SV2B PCID2 RUBCN STAR SPRR3 RNASE8
Column: NIHMS1607577-supplement-2.xlsx-Supplementary_Table_5e_TCGA_Amp-Unnamed_79
Caption: Kampala. Of these, 118 comprised our discovery cohort and 89 comprised our extension cohort (**Supplementary Tables 1**)

Genes (6): MRPL52 ARNT2 STK3 ECE2 RBM26 VPS72
Column: NIHMS1607577-supplement-2.xlsx-Supplementary_Table_5e_TCGA_Amp-Unnamed_80
Caption: Kampala. Of these, 118 comprised our discovery cohort and 89 comprised our extension cohort (**Supplementary Tables 1**)

Genes (6): UPF3A SCAMP2 ABCC5 THBS3 TACC1 PSMB11
Column: NIHMS1607577-supplement-2.xlsx-Supplementary_Table_5e_TCGA_Amp-Unnamed_81
Caption: Kampala. Of these, 118 comprised our discovery cohort and 89 comprised our extension cohort (**Supplementary Tables 1**)

Genes (6): TCEA1 TNK2 OR4K14 TCHH SNUPN POGLUT2
Column: NIHMS1607577-supplement-2.xlsx-Supplementary_Table_5e_TCGA_Amp-Unnamed_82
Caption: Kampala. Of these, 118 comprised our discovery cohort and 89 comprised our extension cohort (**Supplementary Tables 1**)

Genes (6): ELOC OR4L1 CARS2 TPM3 ALG3 TSPAN3
Column: NIHMS1607577-supplement-2.xlsx-Supplementary_Table_5e_TCGA_Amp-Unnamed_83
Caption: Kampala. Of these, 118 comprised our discovery cohort and 89 comprised our extension cohort (**Supplementary Tables 1**)

Genes (6): TUFT1 AP3S2 OBI1 KCNMB2 TERF1 OR11H6
Column: NIHMS1607577-supplement-2.xlsx-Supplementary_Table_5e_TCGA_Amp-Unnamed_84
Caption: Kampala. Of these, 118 comprised our discovery cohort and 89 comprised our extension cohort (**Supplementary Tables 1**)

Genes (6): GRTP1 KLF10 IGF2BP2 KLHL33 H2AC18 HMG20A
Column: NIHMS1607577-supplement-2.xlsx-Supplementary_Table_5e_TCGA_Amp-Unnamed_85
Caption: Kampala. Of these, 118 comprised our discovery cohort and 89 comprised our extension cohort (**Supplementary Tables 1**)

Genes (6): TPD52 SLITRK6 SEMA4B H2AC20 CLDN16 REM2
Column: NIHMS1607577-supplement-2.xlsx-Supplementary_Table_5e_TCGA_Amp-Unnamed_86
Caption: Kampala. Of these, 118 comprised our discovery cohort and 89 comprised our extension cohort (**Supplementary Tables 1**)

Genes (5): CIB2 TMTC4 H2BC21 PDCD10 TTPA
Column: NIHMS1607577-supplement-2.xlsx-Supplementary_Table_5e_TCGA_Amp-Unnamed_87
Caption: Kampala. Of these, 118 comprised our discovery cohort and 89 comprised our extension cohort (**Supplementary Tables 1**)

Genes (5): NLGN1 H4C14 ABHD13 UBE2V2 CIB1
Column: NIHMS1607577-supplement-2.xlsx-Supplementary_Table_5e_TCGA_Amp-Unnamed_88
Caption: Kampala. Of these, 118 comprised our discovery cohort and 89 comprised our extension cohort (**Supplementary Tables 1**)

Genes (6): UQCRB ZIC5 RNASE10 NCBP2 PIP5K1A MTHFS
Column: NIHMS1607577-supplement-2.xlsx-Supplementary_Table_5e_TCGA_Amp-Unnamed_89
Caption: Kampala. Of these, 118 comprised our discovery cohort and 89 comprised our extension cohort (**Supplementary Tables 1**)

Genes (6): TNIK OR6S1 VDAC3 ARID3B GGACT ANXA9
Column: NIHMS1607577-supplement-2.xlsx-Supplementary_Table_5e_TCGA_Amp-Unnamed_90
Caption: Kampala. Of these, 118 comprised our discovery cohort and 89 comprised our extension cohort (**Supplementary Tables 1**)

Genes (6): MCF2L2 TEX30 YWHAZ OR4N2 MORF4L1 ITGA10
Column: NIHMS1607577-supplement-2.xlsx-Supplementary_Table_5e_TCGA_Amp-Unnamed_91
Caption: Kampala. Of these, 118 comprised our discovery cohort and 89 comprised our extension cohort (**Supplementary Tables 1**)

Genes (6): ADPRHL1 ADAM15 ATP11B KAT6A OR4K2 ABHD2
Column: NIHMS1607577-supplement-2.xlsx-Supplementary_Table_5e_TCGA_Amp-Unnamed_92
Caption: Kampala. Of these, 118 comprised our discovery cohort and 89 comprised our extension cohort (**Supplementary Tables 1**)

Genes (6): SLITRK1 FZD6 OR4K13 PEX11B ADAMTS7 VPS8
Column: NIHMS1607577-supplement-2.xlsx-Supplementary_Table_5e_TCGA_Amp-Unnamed_93
Caption: Kampala. Of these, 118 comprised our discovery cohort and 89 comprised our extension cohort (**Supplementary Tables 1**)

Genes (6): NSMAF ACAP2 SELENBP1 AKAP13 OR4K17 KCTD12
Column: NIHMS1607577-supplement-2.xlsx-Supplementary_Table_5e_TCGA_Amp-Unnamed_94
Caption: Kampala. Of these, 118 comprised our discovery cohort and 89 comprised our extension cohort (**Supplementary Tables 1**)

Genes (6): OR4N5 TEX29 RGS20 UBXN7 PRPF3 CHSY1
Column: NIHMS1607577-supplement-2.xlsx-Supplementary_Table_5e_TCGA_Amp-Unnamed_95
Caption: Kampala. Of these, 118 comprised our discovery cohort and 89 comprised our extension cohort (**Supplementary Tables 1**)

Genes (5): ADAM18 SEC22B TBC1D2B OR11G2 GPR160
Column: NIHMS1607577-supplement-2.xlsx-Supplementary_Table_5e_TCGA_Amp-Unnamed_96
Caption: Kampala. Of these, 118 comprised our discovery cohort and 89 comprised our extension cohort (**Supplementary Tables 1**)

Genes (6): OR11H4 ADAM9 MESD FETUB SLAIN1 CHD1L
Column: NIHMS1607577-supplement-2.xlsx-Supplementary_Table_5e_TCGA_Amp-Unnamed_97
Caption: Kampala. Of these, 118 comprised our discovery cohort and 89 comprised our extension cohort (**Supplementary Tables 1**)

Genes (6): SPACA7 RIPK2 ACSBG1 RNASE9 LAMP3 PDE4DIP
Column: NIHMS1607577-supplement-2.xlsx-Supplementary_Table_5e_TCGA_Amp-Unnamed_98
Caption: Kampala. Of these, 118 comprised our discovery cohort and 89 comprised our extension cohort (**Supplementary Tables 1**)

Genes (6): KCNMB3 GGH RNF113B OR5AU1 SETDB1 MINAR1
Column: NIHMS1607577-supplement-2.xlsx-Supplementary_Table_5e_TCGA_Amp-Unnamed_99
Caption: Kampala. Of these, 118 comprised our discovery cohort and 89 comprised our extension cohort (**Supplementary Tables 1**)

Genes (5): GOLIM4 UBAP2L POTEG SYNM CPNE3
Column: NIHMS1607577-supplement-2.xlsx-Supplementary_Table_5e_TCGA_Amp-Unnamed_100
Caption: Kampala. Of these, 118 comprised our discovery cohort and 89 comprised our extension cohort (**Supplementary Tables 1**)

Genes (5): CHRNA6 TMED3 GPR180 SV2A ZNF639
Column: NIHMS1607577-supplement-2.xlsx-Supplementary_Table_5e_TCGA_Amp-Unnamed_101
Caption: Kampala. Of these, 118 comprised our discovery cohort and 89 comprised our extension cohort (**Supplementary Tables 1**)

Genes (6): DENND4B CLYBL TRPA1 SEC11A PEX5L OR11H12
Column: NIHMS1607577-supplement-2.xlsx-Supplementary_Table_5e_TCGA_Amp-Unnamed_102
Caption: Kampala. Of these, 118 comprised our discovery cohort and 89 comprised our extension cohort (**Supplementary Tables 1**)

Genes (5): RNASE13 ASH2L RBM8A METTL21C DNAJB11
Column: NIHMS1607577-supplement-2.xlsx-Supplementary_Table_5e_TCGA_Amp-Unnamed_103
Caption: Kampala. Of these, 118 comprised our discovery cohort and 89 comprised our extension cohort (**Supplementary Tables 1**)

Genes (6): SCAMP3 NALCN CCNE2 OR4Q3 DCUN1D1 SIN3A
Column: NIHMS1607577-supplement-2.xlsx-Supplementary_Table_5e_TCGA_Amp-Unnamed_104
Caption: Kampala. Of these, 118 comprised our discovery cohort and 89 comprised our extension cohort (**Supplementary Tables 1**)

Genes (6): SF3B4 KLHL24 HS6ST3 ULK3 OR4M1 MSC
Column: NIHMS1607577-supplement-2.xlsx-Supplementary_Table_5e_TCGA_Amp-Unnamed_105
Caption: Kampala. Of these, 118 comprised our discovery cohort and 89 comprised our extension cohort (**Supplementary Tables 1**)

Genes (6): PIAS3 PIGX KCNB2 DAOA RNASE12 FBXO22
Column: NIHMS1607577-supplement-2.xlsx-Supplementary_Table_5e_TCGA_Amp-Unnamed_106
Caption: Kampala. Of these, 118 comprised our discovery cohort and 89 comprised our extension cohort (**Supplementary Tables 1**)

Genes (5): POTEM CYP7B1 HAX1 TBCCD1 VPS33B
Column: NIHMS1607577-supplement-2.xlsx-Supplementary_Table_5e_TCGA_Amp-Unnamed_107
Caption: Kampala. Of these, 118 comprised our discovery cohort and 89 comprised our extension cohort (**Supplementary Tables 1**)

Genes (5): LSG1 TXNIP TMEM253 NPTN RIMS2
Column: NIHMS1607577-supplement-2.xlsx-Supplementary_Table_5e_TCGA_Amp-Unnamed_110
Caption: Kampala. Of these, 118 comprised our discovery cohort and 89 comprised our extension cohort (**Supplementary Tables 1**)

Genes (5): PARL PMVK ST18 SLCO3A1 CHAMP1
Column: NIHMS1607577-supplement-2.xlsx-Supplementary_Table_5e_TCGA_Amp-Unnamed_111
Caption: Kampala. Of these, 118 comprised our discovery cohort and 89 comprised our extension cohort (**Supplementary Tables 1**)

Genes (5): MFN1 ENTREP3 SCAPER UBAC2 TOX
Column: NIHMS1607577-supplement-2.xlsx-Supplementary_Table_5e_TCGA_Amp-Unnamed_112
Caption: Kampala. Of these, 118 comprised our discovery cohort and 89 comprised our extension cohort (**Supplementary Tables 1**)

Genes (5): PTDSS1 HDGFL3 JTB TMEM255B YEATS2
Column: NIHMS1607577-supplement-2.xlsx-Supplementary_Table_5e_TCGA_Amp-Unnamed_113
Caption: Kampala. Of these, 118 comprised our discovery cohort and 89 comprised our extension cohort (**Supplementary Tables 1**)

Paper: PMC7498180 (part 7 of 10)
